Gene lists read by software from the paper's tables and supplementary files (Rummagene). Names were converted to human gene symbols, whatever the organism studied; row order is not kept.

Genes (74): OPRD1, NR1I2, JAK2, CNR1, HTR2A, P2RX3, MCHR1, CNR2, JAK1, PTAFR, CCKBR, GLRA1, PRKCB, OPRM1, CA1, DRD3, PDE10A, DPP4, PDE3B, INSR, CHUK, SCN9A, CDC25A, HMGCR, HRH3, SLC6A2, CSF1R, HCRTR2, TGFBR1, REN, NR1H3, ALK, SHH, MAP2, MET, AKT2, CHEK1, OPRK1, KDR, PRKG1, HCRTR1, TACR2, MDM2, CYP19A1, HSD11B2, CCR1, CYP24A1, MTOR, LIMK2, ABL1, GSK3B, TBXA2R, ABCB1, CA2, SLC6A3, PIK3CA, PDE3A, MAP3K14, IKBKB, GHSR, KCNH2, CSK, GC, ESR2, TACR1, AR, FAAH, CYP27B1, EZH2, FGFR1, VDR, AKT1, ESR1, EPHX2
Column: pharmaceuticals-17-00893.nxml-Table_1-Gene_Symbol

Genes (59): PRKCB, CHUK, PDE5A, PRKG1, PIK3CA, AKT1, MDM2, ESR1, HCRTR1, PIK3R1, DRD3, PTAFR, GC, MTOR, NR1H3, PTCH1, CNR1, TACR2, CAMK1G, CCR1, CSF1R, KSR1, AR, KDR, HRH3, MAP3K14, TACR1, CA3, CSK, OPRK1, GHSR, MAPT, GSK3B, IHH, INSR, CHEK1, FGFR1, HTR2A, CYP19A1, OPRL1, CNR2, MET, CCKBR, AKT2, ALK, JAK1, PDE3A, SHH, REN, CBL, PRKCA, EZH2, OPRD1, OPRM1, VDR, IKBKB, HCRTR2, TGFBR1, ABL1
Column: pharmaceuticals-17-00893.nxml-Table_2-Gene_Symbol

Genes (55): SHH, PTAFR, CAMK1G, DRD3, HTR2A, OPRD1, IHH, CA3, CCR1, CHEK1, MAPT, CSK, OPRK1, PDE3A, MAP3K14, ESR1, ALK, PDE5A, PIK3CA, PRKCB, AR, HRH3, CCKBR, CYP19A1, EZH2, GSK3B, TGFBR1, CNR2, NR1H3, AKT1, CSF1R, CNR1, GC, MDM2, IKBKB, KSR1, TACR1, HCRTR2, OPRL1, VDR, INSR, PRKCA, REN, FGFR1, MTOR, PTCH1, TACR2, OPRM1, GHSR, JAK1, HCRTR1, AKT2, CHUK, KDR, ABL1
Column: pharmaceuticals-17-00893.nxml-Table_3-Gene_Symbol

Genes (21): PRKD3, GPBAR1, ADAMTS5, EPHB4, STAT6, SMO, ADAMTS4, BRSK2, TTK, EBP, HTR1D, ACAN, PTPN1, JAK3, S1PR3, S1PR2, S1PR1, WEE1, AKT3, EPHB3, GSK3A
Column: pharmaceuticals-17-00893.nxml-Table_4-Gene_Symbol

Genes (5): HSP90AB1, AURKC, BIRC5, INCENP, AURKB
Column: pharmaceuticals-17-00893.nxml-Table_5-Gene_Symbol

Paper: PMC11280388
